Gene lists read by software from the paper's tables and supplementary files (Rummagene). Names were converted to human gene symbols, whatever the organism studied; row order is not kept.

Genes (198): A4GALT ACKR1 ACOT1 ADORA3 ADRA1A ADRB1 AGTR1 ALG10 AMER1 ANG APCS APLNR AVPR1A BARHL1 BBS10 BCL2 BDKRB1 BDNF BEX1 BRK1 BRS3 BTG1 C1QA C1QB C1QL1 C3AR1 CALHM1 CAV1 CAVIN1 CCL1 CCR1 CDC42EP2 CDX1 CDX2 CENPB CER1 CHCHD1 CHMP1B CHRAC1 CHRM1 CISD1 CLRN1 CMKLR2 CNR1 COL10A1 COMMD1 CRYAA CST1 CSTA CT47A1 CX3CR1 CXCR1 CXCR2 CYSLTR1 DAD1 DEFA1 DEFB1 DEGS1 DIRAS1 DPH3 DRD1 DUSP14 ENC1 F2R FBXL12 FFAR1 FLG FOXA1 FPR1 FUT1 FZD1 GALR1 GHSR GIMAP1 GJA1 GLRX GNG10 GNRHR GPBAR1 GPER1 H1-0 H2AB1 H2BC1 H3-7 HBA1 HCAR1 HINT1 HOMEZ HRH1 HS3ST1 HTR1A HTR1B IFITM1 IFITM5 IFNA1 IGFL1 INA INHA JRK KCNA1 KCNJ1 KCNK1 KLF1 KRTAP1-1 LCE1A LORICRIN LRATD1 LYPD1 MAB21L1 MAGEA6 MARVELD1 MC1R MCHR1 MGAT1 MIS12 MOAP1 MT-ATP6 MT-CYB MT1A MTNR1A MYF5 MYOD1 NAA11 NAT1 NDUFA2 NMUR1 NPBWR1 OPRD1 OR10A2 OR11A1 OR12D2 OR14A16 OR14A2 OR1A1 OR1A2 OR2A1 OR3A1 OR4A15 OR51A2 OR52A1 OR56A1 OR5A1 OR6A2 OR7A10 OR8A1 OR9A2 ORAI1 P2RY1 PAQR4 PDXP PFN1 PGAM2 PGLYRP1 PGRMC1 PMAIP1 PMIS2 PROKR1 PTAFR PTF1A PTGDR PTX3 PWWP2A RAMP1 RNASE1 RRAGA RTP1 RTP2 S100A1 S1PR1 SCAND1 SCGB1A1 SFRP1 SGPP1 SHH SHISA2 SHLD1 SIX1 SLITRK1 SMCR8 SNAI1 SOCS1 SOX1 SPANXA1 SPANXN1 SSTR1 SUCNR1 TAAR1 TAS2R1 TCEAL1 TENT5B TIMM29 TOMM5 TRARG1 VCX VN1R1 XCR1 XK ZBED1
Column: Table2.XLSX-GSEA_input_data-Table_S2_Input_data_for_GSEA_analysis_in_g_Profiler_web_server-FASTA_format
Caption: Click here for additional data file

Genes (1100): A1BG A1CF A3GALT2 AAAS AACS AADAC AADACL2 AAK1 AARS1 ABCA1 ABCA10 ABCB1 ABCB10 ABCC1 ABCD1 ABCD3 ABCE1 ABCF1 ABCG1 ABHD1 ABI2 ABI3BP ABL1 ABL2 ABLIM1 ABR ACAD10 ACAN ACAP1 ACAP2 ACBD3 ACER1 ACIN1 ACOT11 ACP1 ACTA1 ACTL6A ACTL6B ACTN1 ACVR1 ACVR1B ACVR2A ADA ADAM10 ADAM11 ADAMTS1 ADAMTSL2 ADAMTSL4 ADAP1 ADAT1 ADCY1 ADCYAP1 ADGRA1 ADGRE1 ADGRF1 ADGRG1 ADGRL1 ADH1A ADIPOR1 ADNP ADNP2 ADORA1 AEN AFF1 AFG3L2 AGER AGGF1 AGO1 AGO2 AGPAT1 AGR2 AGRN AHCYL1 AHR AHSG AICDA AIMP2 AJUBA AK1 AKAP13 AKR1A1 AKT1 ALDH16A1 ALDOA ALDOC ALG1 ALG13 ALG3 ALG5 ALG6 ALK ALKBH1 ALKBH8 ALOX12 ALPI ALS2 ALX1 AMBP AMH AMY1A ANAPC7 ANGPT1 ANGPTL1 ANKAR ANKFY1 ANKIB1 ANKMY1 ANKRD28 ANKS1A ANP32A ANPEP ANXA1 AOPEP AP1B1 AP1G1 AP2M1 APEX1 APEX2 APLF APOA1 APOO APTX AQP1 AQP10 AQR AR ARAF AREL1 ARF1 ARF3 ARFGEF1 ARFGEF2 ARFIP1 ARHGAP10 ARHGAP44 ARHGEF1 ARHGEF15 ARHGEF37 ARID1A ARID2 ARMC8 ARPC1A ARR3 ARRB1 ARRDC1 ARSA ART1 ARTN ARVCF ASCC1 ASH1L ASIC1 ASPN ASPSCR1 ASTL ATAD1 ATCAY ATF1 ATG14 ATG3 ATL1 ATN1 ATP13A1 ATP1A1 ATP2A1 ATP2A2 ATP2B4 ATP4A ATP5F1A ATP6V0A1 ATP8A1 ATPAF1 ATXN1 ATXN2 ATXN3 AVL9 AZGP1 AZU1 B3GALNT1 B3GAT1 B3GAT2 B4GALNT1 BABAM1 BAD BAG1 BAG6 BAIAP2 BAZ1B BBS1 BCAR1 BCAR3 BCAS2 BCL11A BCL9 BDH1 BDP1 BEST1 BFSP1 BICRA BIRC2 BLOC1S1 BLOC1S2 BMI1 BMP1 BOLA3 BPI BPNT1 BPTF BRAF BRCA1 BRCC3 BRD1 BRD3 BRD7 BRF1 BRICD5 BRIP1 BTBD1 BTN1A1 BTRC C1QTNF1 C4BPA C9orf72 CA1 CABP1 CACNA1A CACNA1B CACNA2D1 CACNG1 CACNG2 CALCR CAMK1 CAMLG CAMSAP1 CAMTA1 CAPN15 CARD10 CARD14 CARS1 CASP1 CASP8 CASR CATSPER1 CATSPER2 CBX1 CCDC12 CCDC22 CCKAR CCM2 CCN1 CCNA1 CCNF CCNH CCNK CD2 CD2BP2 CD68 CD80 CDC14A CDC25A CDC42 CDC42BPA CDC45 CDH1 CDH13 CDH16 CDH23 CDH26 CDH5 CDK1 CDK19 CDK7 CEACAM1 CEACAM18 CELA1 CELSR1 CELSR2 CELSR3 CEMIP CENPA CENPM CERS2 CFAP100 CGA CHCHD6 CHERP CHGA CHIT1 CHMP1A CHMP2A CHRNA1 CHRNA10 CHST1 CHUK CIAO1 CIITA CLASP2 CLC CLCA1 CLCC1 CLDN1 CLEC10A CLEC18A CLIC1 CLK1 CLMP CLOCK CLTA CMKLR1 CMTM1 CMTM2 CMYA5 CNBP CNGA1 CNNM1 CNOT1 CNTNAP2 COG1 COL26A1 COL9A1 COLEC10 COLGALT1 COPA COPS2 CORO1A COX4I1 CPA1 CPNE1 CRABP1 CRABP2 CRB1 CREB3 CRHR1 CRIM1 CRISP3 CRYBA1 CRYBG1 CSAG1 CSE1L CSK CSTF1 CT45A1 CTC1 CTNNA1 CTNNB1 CUL1 CUX1 CXXC1 CYB561 CYC1 CYFIP1 CYLD CYP11A1 CYP17A1 CYP19A1 CYP1A1 CYP1A2 CYP20A1 CYP21A2 CYP24A1 CYP26A1 CYP27A1 CYP2A6 CYP46A1 CYP4A11 CYP51A1 CYP7A1 CYTH1 DACT1 DAP3 DAPK1 DBF4 DBP DCDC1 DCK DCLRE1A DCP2 DCTN1 DDX59 DEDD DEK DES DESI1 DGAT2 DGUOK DHDDS DHX15 DHX34 DICER1 DIPK1A DIXDC1 DNAAF1 DNAH10 DNAJA1 DNAJC19 DNAJC24 DNMBP DNMT1 DNTT DOC2A DOLPP1 DPM1 DPP4 DRC1 DSC1 DSN1 DSPP DUSP1 DUSP29 DYNC1H1 E2F1 EBF1 EBF2 EDEM1 EDN1 EDNRA EED EFEMP1 EFNA1 EIF3A EIF4A3 ELF1 ELL ELMO2 ELMOD1 ELOA EMC1 EMCN EML1 EMSY ENAH ENDOU ENO2 ENOPH1 ENPP1 ENTPD1 EPB41 EPHA1 EPPIN ERBB2 ERCC1 ERCC6 ERLEC1 ERP44 ETF1 EXOC1 EXOC2 EXOSC1 EXT1 FAM20A FAS FASTK FBH1 FBN1 FBP1 FBXL13 FCHO1 FDXR FERMT1 FERMT2 FES FETUB FGF1 FKBP10 FLOT1 FMO1 FNTA FOS FOSB FSCN1 FSHR FTH1 FUCA1 FUS G6PC1 GABBR2 GABRA1 GAGE1 GALNT1 GATA1 GATB GBF1 GBP1 GCGR GCNT1 GDAP2 GDF1 GEMIN2 GET1 GET3 GFAP GGA1 GGT1 GH1 GINS1 GK GLB1 GLIPR1 GLRA1 GLT8D1 GNA15 GNAI1 GNAQ GNAS GNB2 GNG7 GOLGA6A GPAT2 GPATCH1 GPC1 GPR107 GPR156 GPRC6A GPS2 GRAMD1B GRIA1 GRID1 GRIK1 GRIN1 GRK1 GRM1 GRM2 GSDMA GSN GSTA1 GSTA2 GTF2F1 GTF2H1 GTF2H2 GUCY1A2 HACD1 HAUS1 HCRTR1 HDAC1 HDAC11 HDAC2 HDAC4 HDAC7 HDAC8 HDGF HDHD2 HDX HELQ HELZ HERC1 HEXB HIF1AN HIRA HJV HLA-A HMBOX1 HMG20A HMGA1 HNRNPDL HOMER1 HPS3 HPSE HSD17B10 HSP90AA1 HSPA12A HSPA12B HTN1 HTR3A HVCN1 IDE IDH1 IFFO1 IFNGR1 IFT122 IFT22 IFT25 IFT27 IFT38 IGFBP1 IGHMBP2 IKBKB IKBKG IL10 IL6 ILKAP IMMT INCENP INF2 INTS13 IQGAP1 IQSEC1 IRF1 IRX1 ISL1 ITGA1 ITGA10 ITGB1 ITIH1 ITPR1 IZUMO1 JAK1 JARID2 JMJD1C JPH1 JUP KANK1 KANSL1 KASH5 KAT2B KAT5 KCMF1 KCNAB1 KCNMA1 KCNMB1 KCNN1 KCNT1 KCTD10 KDELR1 KDM1A KDM1B KHDRBS1 KIR2DL1 KLK1 KLRB1 KNG1 KPTN KRT1 KRT10 KRT26 L3MBTL1 LACTB LAMA1 LAMTOR1 LARP1 LCK LCTL LDLR LEMD1 LGI1 LHFPL1 LIG1 LILRA1 LILRA2 LILRA3 LIMK1 LIMS1 LMNA LMTK1 LPAR1 LPIN1 LRPPRC LRRC8A LRRK1 LSM1 LTBP1 LYG1 LYRM1 LYZ LYZL2 LZTS1 MACROD1 MACROH2A1 MAL MALT1 MAN1A1 MANBA MANEA MAP2K1 MAP2K2 MAP3K1 MAPK1 MAPKAPK2 MAPRE1 MARCHF1 MATN3 MBD1 MBD2 MBOAT1 MCM2 MCM5 MEF2A MEF2B MET METTL3 MFAP1 MGA MGAM MGST1 MIA MINDY1 MINDY4 MME MMP1 MNAT1 MOB1A MPHOSPH10 MRO MRPL1 MRPS10 MRTFA MS4A1 MSL1 MTM1 MTPAP MTREX MTX1 MYBPC1 MYD88 MYH10 MYL1 MYLK MYMK MYO10 MYO15A MYO18A MYO19 MYO1C MYO3A MYO5A MYO6 MYO7A MYO9A MYOZ1 MYT1 MZF1 NAA10 NALCN NBEA NBPF1 NCAPD2 NCAPG NCKAP1 NDC80 NDRG1 NDUFAF1 NDUFS1 NDUFV1 NECAB1 NECTIN1 NEIL1 NELFA NEU1 NFAT5 NFATC2 NFIA NFKB1 NHP2 NKAIN1 NLGN2 NLRP1 NME1 NOL6 NOTCH1 NPHS2 NPRL2 NPTN NPTX1 NRG1 NRXN1 NSMCE2 NT5C NTN1 NTSR1 NUDC NUS1 NXN OARD1 OGDH OGT OOSP1 OPCML OPN1LW OR13A1 OSBP OSGEP OTULINL OXGR1 P2RX1 P3H1 PADI1 PAGE1 PALM PALM3 PALMD PANK1 PANX1 PAPPA PARP1 PARP10 PARP9 PARVA PATE1 PAX1 PCDH1 PCDHA1 PCDHA10 PCID2 PCSK1 PDCD7 PDE10A PDHA1 PELI1 PELP1 PEX1 PFDN1 PFKFB1 PGA3 PGAM1 PHACTR1 PI15 PIGA PIGK PIK3C2A PIN1 PKP1 PLA1A PLA2G4A PLA2G6 PLAAT1 PLAAT2 PLIN1 PLOD1 PLPP1 PLPP3 PLPPR1 PLRG1 PLSCR1 PLXNA1 PLXNA3 POGLUT1 PON1 POR PPEF1 PPID PPIG PPIL2 PPL PPM1A PPP1CA PPP1R12A PPP2R1A PPP2R2A PPP3R1 PPP4R1 PPT1 PRAME PRB1 PRDM1 PRDX1 PRELID1 PRICKLE1 PRKCA PRMT1 PROX1 PRRG1 PRSS1 PSG1 PSMA1 PTEN PTH1R PTK2 PTK6 PTP4A1 PTPA PTPN1 PTPRA PTPRZ1 PUM1 PYGB PYHIN1 RAB10 RAB11FIP1 RAD9A RAN RASA1 RASSF1 RECQL REEP1 RELL1 REM1 RFX1 RGS1 RHBDD1 RHOT1 RICTOR RIMS1 RPL10 RPL17 RPL5 RPS10 RPS3 RPS6KA1 RPUSD1 RSAD1 RSPO1 RTL1 RTRAF RUNX1 RUVBL1 RXFP1 RYR2 SACK1A SAGE1 SAMM50 SAMSN1 SAMTOR SAR1A SCAMP1 SCAMP2 SCARB1 SCN1A SCN1B SCN2A SCN2B SCNN1A SCNN1B SCYL1 SDC1 SEC14L1 SEC23A SELENOF SEMA3A SENP3 SEPTIN1 SERPINA1 SET SETD5 SF1 SF3A1 SF3A2 SF3B1 SFXN1 SGSM1 SHARPIN SHROOM1 SIGLEC1 SIN3A SIRPA SIRT1 SKI SKP1 SLC10A1 SLFN11 SMAD1 SMARCA4 SMARCA5 SMC2 SMG1 SMN2 SNAP23 SNAPC2 SNRPB SNX1 SNX2 SOD1 SP1 SPARC SPC24 SPDYA SPIN1 SPINK1 SPOUT1 SRD5A1 SRGAP2B SRSF1 SSH1 SSU72 SSX1 ST3GAL1 STARD8 STEAP1 STK24 STMN1 STOM STOML2 STT3A STX10 SULT1A1 SUN1 SUN3 SUSD5 SUV39H1 SYK SYN1 SYNE1 SYNGR1 SYNPR SYT1 TAC1 TACC1 TACR1 TAFA1 TARBP2 TBK1 TBP TBX1 TBXAS1 TCF7 TCTN1 TCTN2 TDRD1 TEAD1 TEC TEKT1 TENT2 TERF1 TF TFDP1 TGFB1 TGFBRAP1 THAP12 THEM4 THOP1 TIGAR TIMM17A TIMM22 TIMP1 TIRAP TK1 TLCD1 TLE1 TLE6 TLR1 TM9SF1 TMBIM1 TMC1 TMCC2 TMED1 TMOD1 TMPRSS11A TMTC1 TNC TNF TNFRSF4 TNNC1 TOP1 TOR1A TPCN1 TPM1 TPPP TRAF1 TRAPPC1 TRRAP TSC1 TSEN15 TSG101 TSPAN1 TTI1 TTLL1 TUBA1A UBE2Q1 UBQLN1 UBR1 UCHL1 UGCG UGT1A1 UNC13A UPF1 USP39 USPL1 UTP4 VAMP1 VDAC1 VEGFD VGLL1 VIPR1 VIPR2 VNN1 VOPP1 VPS25 VPS26C VPS28 VPS33A VPS41 VPS4A VPS51 VPS53 VWC2 WASHC1 WDR41 WDR5 WHRN WIPI1 WNK1 WNT1 WTAP WWC1 WWC2 XAGE1A XPA YBX1 YEATS2 YES1 YIPF2 YPEL1 YWHAB ZACN ZDHHC1 ZER1 ZMAT1 ZMYM1 ZNF165 ZP1 ZUP1 ZYX
Column: Table2.XLSX-GSEA_input_data-Unnamed_2
Caption: Click here for additional data file

Genes (1226): A1BG A1CF A3GALT2 AAAS AACS AADAC AADACL2 AAK1 AARS1 ABCA1 ABCA10 ABCB1 ABCB10 ABCB6 ABCC1 ABCD1 ABCD3 ABCE1 ABCF1 ABCG1 ABHD1 ABI2 ABI3BP ABL1 ABL2 ABLIM1 ABR ABTB1 ACAD10 ACAN ACAP1 ACAP2 ACBD3 ACER1 ACIN1 ACOT11 ACP1 ACP2 ACTA1 ACTL6A ACTL6B ACTN1 ACVR1 ACVR1B ACVR2A ADA ADAM10 ADAM11 ADAMTS1 ADAMTSL1 ADAMTSL2 ADAMTSL4 ADAP1 ADAT1 ADCY1 ADCYAP1 ADGRA1 ADGRB1 ADGRD1 ADGRE1 ADGRF1 ADGRG1 ADGRL1 ADGRV1 ADH1A ADIPOR1 ADNP ADNP2 ADORA1 AEN AFF1 AFG3L2 AGER AGGF1 AGMO AGO1 AGO2 AGPAT1 AGR2 AGRN AHCYL1 AHR AHSG AICDA AIMP2 AIRE AJUBA AK1 AKAP13 AKR1A1 AKT1 ALDH16A1 ALDOA ALDOC ALG1 ALG13 ALG3 ALG5 ALG6 ALK ALKBH1 ALKBH8 ALOX12 ALPI ALS2 ALX1 AMBP AMBRA1 AMFR AMH AMY1A ANAPC1 ANAPC7 ANGPT1 ANGPTL1 ANKAR ANKFY1 ANKIB1 ANKMY1 ANKRD28 ANKS1A ANO1 ANO10 ANP32A ANPEP ANXA1 AOPEP AP1B1 AP1G1 AP2M1 APAF1 APEX1 APEX2 APLF APOA1 APOO APTX AQP1 AQP10 AQR AR ARAF AREL1 ARF1 ARF3 ARFGEF1 ARFGEF2 ARFIP1 ARHGAP10 ARHGAP44 ARHGEF1 ARHGEF15 ARHGEF37 ARID1A ARID2 ARMC8 ARPC1A ARR3 ARRB1 ARRDC1 ARSA ART1 ARTN ARVCF ASCC1 ASH1L ASIC1 ASPN ASPSCR1 ASTL ATAD1 ATCAY ATF1 ATG14 ATG3 ATG7 ATL1 ATN1 ATP13A1 ATP1A1 ATP2A1 ATP2A2 ATP2B4 ATP4A ATP5F1A ATP6V0A1 ATP8A1 ATPAF1 ATXN1 ATXN2 ATXN3 AVL9 AZGP1 AZU1 B3GALNT1 B3GAT1 B3GAT2 B4GALNT1 BABAM1 BAD BAG1 BAG6 BAIAP2 BANP BAZ1B BBS1 BCAR1 BCAR3 BCAS2 BCL11A BCL9 BDH1 BDP1 BEST1 BFSP1 BICRA BIRC2 BLOC1S1 BLOC1S2 BMI1 BMP1 BOLA3 BPI BPNT1 BPTF BRAF BRCA1 BRCC3 BRD1 BRD3 BRD7 BRF1 BRICD5 BRIP1 BTBD1 BTN1A1 BTRC C1QTNF1 C3 C4BPA C9orf72 CA1 CABP1 CACNA1A CACNA1B CACNA2D1 CACNB1 CACNG1 CACNG2 CAD CALCR CAMK1 CAMLG CAMSAP1 CAMTA1 CAPN1 CAPN15 CARD10 CARD14 CARS1 CASP1 CASP8 CASR CATSPER1 CATSPER2 CBX1 CCDC12 CCDC22 CCKAR CCM2 CCN1 CCNA1 CCNF CCNH CCNK CD163 CD2 CD2BP2 CD68 CD80 CDC14A CDC25A CDC42 CDC42BPA CDC45 CDH1 CDH13 CDH16 CDH23 CDH26 CDH5 CDK1 CDK19 CDK7 CEACAM1 CEACAM18 CELA1 CELSR1 CELSR2 CELSR3 CEMIP CENPA CENPE CENPM CERS2 CES1 CFAP100 CFTR CGA CHCHD6 CHERP CHGA CHIT1 CHMP1A CHMP2A CHRD CHRNA1 CHRNA10 CHST1 CHUK CIAO1 CIITA CLASP2 CLC CLCA1 CLCC1 CLCN1 CLCN2 CLDN1 CLEC10A CLEC18A CLIC1 CLK1 CLMP CLOCK CLTA CMKLR1 CMTM1 CMTM2 CMYA5 CNBP CNGA1 CNNM1 CNOT1 CNTN1 CNTNAP1 CNTNAP2 COG1 COL26A1 COL9A1 COLEC10 COLGALT1 COPA COPS2 CORO1A COX4I1 CPA1 CPAMD8 CPLANE1 CPNE1 CRABP1 CRABP2 CRB1 CREB3 CRHR1 CRIM1 CRISP3 CRYBA1 CRYBG1 CSAG1 CSE1L CSK CSTF1 CT45A1 CTC1 CTDP1 CTNNA1 CTNNB1 CTSA CUL1 CUX1 CWC27 CXXC1 CYB561 CYC1 CYFIP1 CYLD CYP11A1 CYP17A1 CYP19A1 CYP1A1 CYP1A2 CYP20A1 CYP21A2 CYP24A1 CYP26A1 CYP27A1 CYP2A6 CYP39A1 CYP3A5 CYP46A1 CYP4A11 CYP51A1 CYP7A1 CYTH1 DACT1 DAP3 DAPK1 DAZ1 DBF4 DBP DCDC1 DCK DCLRE1A DCP2 DCTN1 DDX1 DDX59 DEDD DEK DEPDC5 DES DESI1 DGAT2 DGKA DGUOK DHDDS DHX15 DHX34 DICER1 DIPK1A DIS3 DIXDC1 DKC1 DNAAF1 DNAH10 DNAH11 DNAH17 DNAH9 DNAJA1 DNAJC19 DNAJC24 DNMBP DNMT1 DNTT DOC2A DOCK1 DOLPP1 DPM1 DPP4 DRC1 DSC1 DSN1 DSPP DUSP1 DUSP29 DYNC1H1 DYNC2H1 DYSF E2F1 EBF1 EBF2 EDEM1 EDN1 EDNRA EED EEF2 EFEMP1 EFNA1 EHBP1 EIF3A EIF4A3 ELF1 ELL ELMO1 ELMO2 ELMOD1 ELOA ELP2 EMC1 EMCN EML1 EMSY ENAH ENDOU ENO2 ENOPH1 ENPP1 ENTPD1 EPB41 EPHA1 EPHX2 EPPIN ERBB2 ERCC1 ERCC2 ERCC6 ERLEC1 ERP44 ESYT1 ETF1 EXOC1 EXOC2 EXOSC1 EXT1 EYA1 F2 FAM20A FANCA FAS FASTK FBH1 FBN1 FBP1 FBXL13 FCHO1 FDXR FERMT1 FERMT2 FES FETUB FGF1 FKBP10 FLOT1 FMO1 FNTA FOS FOSB FSCN1 FSHR FTH1 FUCA1 FUS G6PC1 GABBR1 GABBR2 GABRA1 GAGE1 GALNT1 GALT GART GATA1 GATB GBF1 GBP1 GCGR GCNT1 GDAP2 GDF1 GEMIN2 GET1 GET3 GFAP GGA1 GGT1 GH1 GINS1 GK GLB1 GLIPR1 GLRA1 GLT8D1 GNA15 GNAI1 GNAQ GNAS GNB2 GNG7 GOLGA1 GOLGA6A GPAT2 GPATCH1 GPC1 GPN1 GPR107 GPR156 GPRC6A GPS2 GRAMD1B GRIA1 GRID1 GRIK1 GRIN1 GRK1 GRM1 GRM2 GSDMA GSN GSTA1 GSTA2 GTF2F1 GTF2H1 GTF2H2 GUCY1A2 GUCY2C GUCY2D HACD1 HAUS1 HCRTR1 HDAC1 HDAC11 HDAC2 HDAC4 HDAC6 HDAC7 HDAC8 HDGF HDHD2 HDX HELQ HELZ HERC1 HEXB HFM1 HGS HIF1AN HIRA HJV HLA-A HMBOX1 HMG20A HMGA1 HNRNPDL HOMER1 HPS3 HPSE HSD17B10 HSP90AA1 HSPA12A HSPA12B HTN1 HTR3A HVCN1 IDE IDH1 IFFO1 IFNGR1 IFT122 IFT140 IFT22 IFT25 IFT27 IFT38 IGFBP1 IGHMBP2 IKBKB IKBKG IL10 IL6 ILKAP IMMT INCENP INF2 INTS13 IPO11 IQGAP1 IQSEC1 IRF1 IRX1 ISL1 ITGA1 ITGA10 ITGB1 ITIH1 ITPR1 IZUMO1 JAK1 JARID2 JMJD1C JPH1 JUP KANK1 KANSL1 KASH5 KAT2B KAT5 KCMF1 KCNAB1 KCNMA1 KCNMB1 KCNN1 KCNT1 KCTD10 KDELR1 KDM1A KDM1B KHDRBS1 KIR2DL1 KLK1 KLRB1 KNG1 KNTC1 KPTN KRT1 KRT10 KRT26 L3MBTL1 LACTB LAMA1 LAMTOR1 LARP1 LCK LCTL LDLR LEMD1 LGI1 LHFPL1 LIG1 LILRA1 LILRA2 LILRA3 LIMK1 LIMS1 LMNA LMTK1 LPAR1 LPIN1 LRPPRC LRRC8A LRRK1 LSM1 LTBP1 LYG1 LYRM1 LYZ LYZL2 LZTS1 MACROD1 MACROH2A1 MAL MALT1 MAN1A1 MAN2A1 MAN2A2 MAN2B1 MANBA MANEA MAP2K1 MAP2K2 MAP3K1 MAP4K1 MAPK1 MAPKAPK2 MAPRE1 MARCHF1 MATN3 MBD1 MBD2 MBOAT1 MCM2 MCM5 MCOLN1 MCTP1 MEF2A MEF2B MET METTL14 METTL3 MFAP1 MGA MGAM MGST1 MIA MINDY1 MINDY4 MKS1 MLH1 MME MMP1 MNAT1 MOB1A MPHOSPH10 MRE11 MRO MRPL1 MRPS10 MRTFA MS4A1 MSL1 MST1R MTM1 MTOR MTPAP MTREX MTX1 MYBBP1A MYBPC1 MYD88 MYH1 MYH10 MYL1 MYLK MYMK MYO10 MYO15A MYO18A MYO19 MYO1A MYO1C MYO3A MYO5A MYO6 MYO7A MYO9A MYOZ1 MYT1 MZF1 NAA10 NALCN NBAS NBEA NBPF1 NCAPD2 NCAPG NCKAP1 NDC80 NDRG1 NDUFAF1 NDUFS1 NDUFV1 NECAB1 NECTIN1 NEIL1 NELFA NEU1 NFAT5 NFATC2 NFIA NFKB1 NFKB2 NHP2 NKAIN1 NLGN2 NLRP1 NME1 NOL6 NOP2 NOTCH1 NPHP4 NPHS2 NPRL2 NPTN NPTX1 NRG1 NRXN1 NSMCE2 NT5C NTN1 NTSR1 NUDC NUP107 NUS1 NXN OARD1 OGDH OGT OOSP1 OPCML OPN1LW OR13A1 ORC1 OSBP OSGEP OTULINL OXGR1 P2RX1 P3H1 PADI1 PAF1 PAGE1 PALM PALM3 PALMD PANK1 PANX1 PAPPA PARP1 PARP10 PARP9 PARVA PATE1 PATJ PAX1 PCDH1 PCDHA1 PCDHA10 PCID2 PCSK1 PDCD7 PDE10A PDHA1 PELI1 PELP1 PEX1 PFDN1 PFKFB1 PGA3 PGAM1 PHACTR1 PI15 PI4KA PIGA PIGK PIK3C2A PIN1 PITPNA PKP1 PLA1A PLA2G4A PLA2G6 PLAAT1 PLAAT2 PLIN1 PLOD1 PLPP1 PLPP3 PLPPR1 PLRG1 PLSCR1 PLXNA1 PLXNA3 POGLUT1 POLR1A PON1 POR PPEF1 PPID PPIG PPIL2 PPL PPM1A PPP1CA PPP1R12A PPP2R1A PPP2R2A PPP3R1 PPP4R1 PPT1 PRAME PRB1 PRDM1 PRDX1 PRELID1 PRICKLE1 PRKCA PRMT1 PROX1 PRRG1 PRSS1 PSD PSG1 PSMA1 PTEN PTH1R PTK2 PTK6 PTP4A1 PTPA PTPN1 PTPRA PTPRZ1 PUM1 PYGB PYHIN1 RAB10 RAB11FIP1 RAD21L1 RAD50 RAD9A RAN RASA1 RASSF1 RECQL REEP1 RELL1 REM1 RFX1 RGS1 RHBDD1 RHOT1 RICTOR RIMS1 RPL10 RPL17 RPL5 RPS10 RPS3 RPS6KA1 RPUSD1 RSAD1 RSPO1 RTL1 RTRAF RUNX1 RUVBL1 RXFP1 RYR1 RYR2 SACK1A SAGE1 SAMM50 SAMSN1 SAMTOR SAR1A SCAMP1 SCAMP2 SCARB1 SCN1A SCN1B SCN2A SCN2B SCNN1A SCNN1B SCRIB SCYL1 SDC1 SDHA SEC14L1 SEC23A SELE SELENOF SEMA3A SENP1 SENP3 SEPTIN1 SERPINA1 SET SETD5 SETX SF1 SF3A1 SF3A2 SF3B1 SFXN1 SGSM1 SHARPIN SHROOM1 SIGLEC1 SIN3A SIRPA SIRT1 SKI SKIC2 SKP1 SLC10A1 SLFN11 SMAD1 SMARCA2 SMARCA4 SMARCA5 SMC1A SMC1B SMC2 SMC6 SMG1 SMN2 SNAP23 SNAPC2 SNRPB SNX1 SNX2 SOD1 SP1 SPAG1 SPARC SPC24 SPDYA SPIN1 SPINK1 SPOUT1 SPTA1 SRCAP SRD5A1 SRGAP2B SRSF1 SSH1 SSU72 SSX1 ST3GAL1 STARD8 STEAP1 STK24 STMN1 STOM STOML2 STT3A STX10 SULT1A1 SUN1 SUN3 SUSD5 SUV39H1 SYK SYN1 SYNE1 SYNGR1 SYNPR SYT1 TAC1 TACC1 TACR1 TAF1 TAFA1 TARBP2 TBK1 TBP TBX1 TBXAS1 TCF7 TCTN1 TCTN2 TDRD1 TEAD1 TEC TEKT1 TENT2 TERF1 TF TFDP1 TGFB1 TGFBRAP1 TGM1 THAP12 THEM4 THOC1 THOP1 TIGAR TIMM17A TIMM22 TIMP1 TIRAP TK1 TLCD1 TLE1 TLE6 TLR1 TM9SF1 TMBIM1 TMC1 TMCC2 TMED1 TMOD1 TMPRSS11A TMTC1 TNC TNF TNFRSF4 TNNC1 TNS1 TOP1 TOR1A TPCN1 TPM1 TPPP TRAF1 TRAPPC1 TRRAP TSC1 TSEN15 TSG101 TSPAN1 TSR1 TTI1 TTLL1 TTYH1 TUBA1A UBE2Q1 UBQLN1 UBR1 UCHL1 UGCG UGGT1 UGT1A1 UNC13A UPF1 USP39 USPL1 UTP4 UTP6 VAMP1 VDAC1 VEGFD VGLL1 VIPR1 VIPR2 VNN1 VOPP1 VPS25 VPS26C VPS28 VPS33A VPS41 VPS4A VPS51 VPS53 VPS8 VWC2 WAS WASHC1 WDR41 WDR5 WHRN WIPI1 WNK1 WNT1 WTAP WWC1 WWC2 XAGE1A XPA YBX1 YEATS2 YES1 YIPF1 YIPF2 YPEL1 YWHAB ZACN ZDHHC1 ZER1 ZMAT1 ZMYM1 ZNF165 ZP1 ZUP1 ZYX
Column: Table2.XLSX-GSEA_input_data-Unnamed_4
Caption: Click here for additional data file

Genes (113): ALKBH2 ALKBH3 APEX1 ATM ATR BRCA1 BRCA2 BRIP1 CCNH CCNO CDK7 DDB1 DDB2 ERCC1 ERCC2 ERCC3 ERCC4 ERCC5 ERCC6 ERCC8 EXO1 FANCA FANCB FANCC FANCD2 FANCE FANCF FANCG FANCI FANCL FANCM FEN1 GTF2H1 GTF2H2 GTF2H3 GTF2H4 H2AX LIG1 LIG3 LIG4 MAD2L2 MBD4 MDC1 MGMT MLH1 MNAT1 MPG MRE11 MSH2 MSH3 MSH6 MUTYH NBN NTHL1 OGG1 PALB2 PCNA PMS2 POLB POLD1 POLD2 POLD3 POLD4 POLE POLE2 POLH POLR2A POLR2B POLR2C POLR2D POLR2E POLR2F POLR2G POLR2H POLR2I POLR2J POLR2K POLR2L PRKDC RAD23B RAD50 RAD51 RAD52 REV1 REV3L RFC1 RFC2 RFC3 RFC4 RFC5 RPA1 RPA2 RPA3 RPS27A SMUG1 TCEA1 TDG TDP1 TP53BP1 UBA52 UBB UBC UBE2T UNG USP1 XAB2 XPA XPC XRCC1 XRCC4 XRCC5 XRCC6 ZBTB32
Column: Table4.XLSX-List2-Unnamed_3
Caption: Click here for additional data file

Genes (1424): A1BG A1CF A3GALT2 A4GALT AAAS AACS AADAC AADACL2 AAK1 AARS1 ABCA1 ABCA10 ABCB1 ABCB10 ABCB6 ABCC1 ABCD1 ABCD3 ABCE1 ABCF1 ABCG1 ABHD1 ABI2 ABI3BP ABL1 ABL2 ABLIM1 ABR ABTB1 ACAD10 ACAN ACAP1 ACAP2 ACBD3 ACER1 ACIN1 ACKR1 ACOT1 ACOT11 ACP1 ACP2 ACTA1 ACTL6A ACTL6B ACTN1 ACVR1 ACVR1B ACVR2A ADA ADAM10 ADAM11 ADAMTS1 ADAMTSL1 ADAMTSL2 ADAMTSL4 ADAP1 ADAT1 ADCY1 ADCYAP1 ADGRA1 ADGRB1 ADGRD1 ADGRE1 ADGRF1 ADGRG1 ADGRL1 ADGRV1 ADH1A ADIPOR1 ADNP ADNP2 ADORA1 ADORA3 ADRA1A ADRB1 AEN AFF1 AFG3L2 AGER AGGF1 AGMO AGO1 AGO2 AGPAT1 AGR2 AGRN AGTR1 AHCYL1 AHR AHSG AICDA AIMP2 AIRE AJUBA AK1 AKAP13 AKR1A1 AKT1 ALDH16A1 ALDOA ALDOC ALG1 ALG10 ALG13 ALG3 ALG5 ALG6 ALK ALKBH1 ALKBH8 ALOX12 ALPI ALS2 ALX1 AMBP AMBRA1 AMER1 AMFR AMH AMY1A ANAPC1 ANAPC7 ANG ANGPT1 ANGPTL1 ANKAR ANKFY1 ANKIB1 ANKMY1 ANKRD28 ANKS1A ANO1 ANO10 ANP32A ANPEP ANXA1 AOPEP AP1B1 AP1G1 AP2M1 APAF1 APCS APEX1 APEX2 APLF APLNR APOA1 APOO APTX AQP1 AQP10 AQR AR ARAF AREL1 ARF1 ARF3 ARFGEF1 ARFGEF2 ARFIP1 ARHGAP10 ARHGAP44 ARHGEF1 ARHGEF15 ARHGEF37 ARID1A ARID2 ARMC8 ARPC1A ARR3 ARRB1 ARRDC1 ARSA ART1 ARTN ARVCF ASCC1 ASH1L ASIC1 ASPN ASPSCR1 ASTL ATAD1 ATCAY ATF1 ATG14 ATG3 ATG7 ATL1 ATN1 ATP13A1 ATP1A1 ATP2A1 ATP2A2 ATP2B4 ATP4A ATP5F1A ATP6V0A1 ATP8A1 ATPAF1 ATXN1 ATXN2 ATXN3 AVL9 AVPR1A AZGP1 AZU1 B3GALNT1 B3GAT1 B3GAT2 B4GALNT1 BABAM1 BAD BAG1 BAG6 BAIAP2 BANP BARHL1 BAZ1B BBS1 BBS10 BCAR1 BCAR3 BCAS2 BCL11A BCL2 BCL9 BDH1 BDKRB1 BDNF BDP1 BEST1 BEX1 BFSP1 BICRA BIRC2 BLOC1S1 BLOC1S2 BMI1 BMP1 BOLA3 BPI BPNT1 BPTF BRAF BRCA1 BRCC3 BRD1 BRD3 BRD7 BRF1 BRICD5 BRIP1 BRK1 BRS3 BTBD1 BTG1 BTN1A1 BTRC C1QA C1QB C1QL1 C1QTNF1 C3 C3AR1 C4BPA C9orf72 CA1 CABP1 CACNA1A CACNA1B CACNA2D1 CACNB1 CACNG1 CACNG2 CAD CALCR CALHM1 CAMK1 CAMLG CAMSAP1 CAMTA1 CAPN1 CAPN15 CARD10 CARD14 CARS1 CASP1 CASP8 CASR CATSPER1 CATSPER2 CAV1 CAVIN1 CBX1 CCDC12 CCDC22 CCKAR CCL1 CCM2 CCN1 CCNA1 CCNF CCNH CCNK CCR1 CD163 CD2 CD2BP2 CD68 CD80 CDC14A CDC25A CDC42 CDC42BPA CDC42EP2 CDC45 CDH1 CDH13 CDH16 CDH23 CDH26 CDH5 CDK1 CDK19 CDK7 CDX1 CDX2 CEACAM1 CEACAM18 CELA1 CELSR1 CELSR2 CELSR3 CEMIP CENPA CENPB CENPE CENPM CER1 CERS2 CES1 CFAP100 CFTR CGA CHCHD1 CHCHD6 CHERP CHGA CHIT1 CHMP1A CHMP1B CHMP2A CHRAC1 CHRD CHRM1 CHRNA1 CHRNA10 CHST1 CHUK CIAO1 CIITA CISD1 CLASP2 CLC CLCA1 CLCC1 CLCN1 CLCN2 CLDN1 CLEC10A CLEC18A CLIC1 CLK1 CLMP CLOCK CLRN1 CLTA CMKLR1 CMKLR2 CMTM1 CMTM2 CMYA5 CNBP CNGA1 CNNM1 CNOT1 CNR1 CNTN1 CNTNAP1 CNTNAP2 COG1 COL10A1 COL26A1 COL9A1 COLEC10 COLGALT1 COMMD1 COPA COPS2 CORO1A COX4I1 CPA1 CPAMD8 CPLANE1 CPNE1 CRABP1 CRABP2 CRB1 CREB3 CRHR1 CRIM1 CRISP3 CRYAA CRYBA1 CRYBG1 CSAG1 CSE1L CSK CST1 CSTA CSTF1 CT45A1 CT47A1 CTC1 CTDP1 CTNNA1 CTNNB1 CTSA CUL1 CUX1 CWC27 CX3CR1 CXCR1 CXCR2 CXXC1 CYB561 CYC1 CYFIP1 CYLD CYP11A1 CYP17A1 CYP19A1 CYP1A1 CYP1A2 CYP20A1 CYP21A2 CYP24A1 CYP26A1 CYP27A1 CYP2A6 CYP39A1 CYP3A5 CYP46A1 CYP4A11 CYP51A1 CYP7A1 CYSLTR1 CYTH1 DACT1 DAD1 DAP3 DAPK1 DAZ1 DBF4 DBP DCDC1 DCK DCLRE1A DCP2 DCTN1 DDX1 DDX59 DEDD DEFA1 DEFB1 DEGS1 DEK DEPDC5 DES DESI1 DGAT2 DGKA DGUOK DHDDS DHX15 DHX34 DICER1 DIPK1A DIRAS1 DIS3 DIXDC1 DKC1 DNAAF1 DNAH10 DNAH11 DNAH17 DNAH9 DNAJA1 DNAJC19 DNAJC24 DNMBP DNMT1 DNTT DOC2A DOCK1 DOLPP1 DPH3 DPM1 DPP4 DRC1 DRD1 DSC1 DSN1 DSPP DUSP1 DUSP14 DUSP29 DYNC1H1 DYNC2H1 DYSF E2F1 EBF1 EBF2 EDEM1 EDN1 EDNRA EED EEF2 EFEMP1 EFNA1 EHBP1 EIF3A EIF4A3 ELF1 ELL ELMO1 ELMO2 ELMOD1 ELOA ELP2 EMC1 EMCN EML1 EMSY ENAH ENC1 ENDOU ENO2 ENOPH1 ENPP1 ENTPD1 EPB41 EPHA1 EPHX2 EPPIN ERBB2 ERCC1 ERCC2 ERCC6 ERLEC1 ERP44 ESYT1 ETF1 EXOC1 EXOC2 EXOSC1 EXT1 EYA1 F2 F2R FAM20A FANCA FAS FASTK FBH1 FBN1 FBP1 FBXL12 FBXL13 FCHO1 FDXR FERMT1 FERMT2 FES FETUB FFAR1 FGF1 FKBP10 FLG FLOT1 FMO1 FNTA FOS FOSB FOXA1 FPR1 FSCN1 FSHR FTH1 FUCA1 FUS FUT1 FZD1 G6PC1 GABBR1 GABBR2 GABRA1 GAGE1 GALNT1 GALR1 GALT GART GATA1 GATB GBF1 GBP1 GCGR GCNT1 GDAP2 GDF1 GEMIN2 GET1 GET3 GFAP GGA1 GGT1 GH1 GHSR GIMAP1 GINS1 GJA1 GK GLB1 GLIPR1 GLRA1 GLRX GLT8D1 GNA15 GNAI1 GNAQ GNAS GNB2 GNG10 GNG7 GNRHR GOLGA1 GOLGA6A GPAT2 GPATCH1 GPBAR1 GPC1 GPER1 GPN1 GPR107 GPR156 GPRC6A GPS2 GRAMD1B GRIA1 GRID1 GRIK1 GRIN1 GRK1 GRM1 GRM2 GSDMA GSN GSTA1 GSTA2 GTF2F1 GTF2H1 GTF2H2 GUCY1A2 GUCY2C GUCY2D H1-0 H2AB1 H2BC1 H3-7 HACD1 HAUS1 HBA1 HCAR1 HCRTR1 HDAC1 HDAC11 HDAC2 HDAC4 HDAC6 HDAC7 HDAC8 HDGF HDHD2 HDX HELQ HELZ HERC1 HEXB HFM1 HGS HIF1AN HINT1 HIRA HJV HLA-A HMBOX1 HMG20A HMGA1 HNRNPDL HOMER1 HOMEZ HPS3 HPSE HRH1 HS3ST1 HSD17B10 HSP90AA1 HSPA12A HSPA12B HTN1 HTR1A HTR1B HTR3A HVCN1 IDE IDH1 IFFO1 IFITM1 IFITM5 IFNA1 IFNGR1 IFT122 IFT140 IFT22 IFT25 IFT27 IFT38 IGFBP1 IGFL1 IGHMBP2 IKBKB IKBKG IL10 IL6 ILKAP IMMT INA INCENP INF2 INHA INTS13 IPO11 IQGAP1 IQSEC1 IRF1 IRX1 ISL1 ITGA1 ITGA10 ITGB1 ITIH1 ITPR1 IZUMO1 JAK1 JARID2 JMJD1C JPH1 JRK JUP KANK1 KANSL1 KASH5 KAT2B KAT5 KCMF1 KCNA1 KCNAB1 KCNJ1 KCNK1 KCNMA1 KCNMB1 KCNN1 KCNT1 KCTD10 KDELR1 KDM1A KDM1B KHDRBS1 KIR2DL1 KLF1 KLK1 KLRB1 KNG1 KNTC1 KPTN KRT1 KRT10 KRT26 KRTAP1-1 L3MBTL1 LACTB LAMA1 LAMTOR1 LARP1 LCE1A LCK LCTL LDLR LEMD1 LGI1 LHFPL1 LIG1 LILRA1 LILRA2 LILRA3 LIMK1 LIMS1 LMNA LMTK1 LORICRIN LPAR1 LPIN1 LRATD1 LRPPRC LRRC8A LRRK1 LSM1 LTBP1 LYG1 LYPD1 LYRM1 LYZ LYZL2 LZTS1 MAB21L1 MACROD1 MACROH2A1 MAGEA6 MAL MALT1 MAN1A1 MAN2A1 MAN2A2 MAN2B1 MANBA MANEA MAP2K1 MAP2K2 MAP3K1 MAP4K1 MAPK1 MAPKAPK2 MAPRE1 MARCHF1 MARVELD1 MATN3 MBD1 MBD2 MBOAT1 MC1R MCHR1 MCM2 MCM5 MCOLN1 MCTP1 MEF2A MEF2B MET METTL14 METTL3 MFAP1 MGA MGAM MGAT1 MGST1 MIA MINDY1 MINDY4 MIS12 MKS1 MLH1 MME MMP1 MNAT1 MOAP1 MOB1A MPHOSPH10 MRE11 MRO MRPL1 MRPS10 MRTFA MS4A1 MSL1 MST1R MT-ATP6 MT-CYB MT1A MTM1 MTNR1A MTOR MTPAP MTREX MTX1 MYBBP1A MYBPC1 MYD88 MYF5 MYH1 MYH10 MYL1 MYLK MYMK MYO10 MYO15A MYO18A MYO19 MYO1A MYO1C MYO3A MYO5A MYO6 MYO7A MYO9A MYOD1 MYOZ1 MYT1 MZF1 NAA10 NAA11 NALCN NAT1 NBAS NBEA NBPF1 NCAPD2 NCAPG NCKAP1 NDC80 NDRG1 NDUFA2 NDUFAF1 NDUFS1 NDUFV1 NECAB1 NECTIN1 NEIL1 NELFA NEU1 NFAT5 NFATC2 NFIA NFKB1 NFKB2 NHP2 NKAIN1 NLGN2 NLRP1 NME1 NMUR1 NOL6 NOP2 NOTCH1 NPBWR1 NPHP4 NPHS2 NPRL2 NPTN NPTX1 NRG1 NRXN1 NSMCE2 NT5C NTN1 NTSR1 NUDC NUP107 NUS1 NXN OARD1 OGDH OGT OOSP1 OPCML OPN1LW OPRD1 OR10A2 OR11A1 OR12D2 OR13A1 OR14A16 OR14A2 OR1A1 OR1A2 OR2A1 OR3A1 OR4A15 OR51A2 OR52A1 OR56A1 OR5A1 OR6A2 OR7A10 OR8A1 OR9A2 ORAI1 ORC1 OSBP OSGEP OTULINL OXGR1 P2RX1 P2RY1 P3H1 PADI1 PAF1 PAGE1 PALM PALM3 PALMD PANK1 PANX1 PAPPA PAQR4 PARP1 PARP10 PARP9 PARVA PATE1 PATJ PAX1 PCDH1 PCDHA1 PCDHA10 PCID2 PCSK1 PDCD7 PDE10A PDHA1 PDXP PELI1 PELP1 PEX1 PFDN1 PFKFB1 PFN1 PGA3 PGAM1 PGAM2 PGLYRP1 PGRMC1 PHACTR1 PI15 PI4KA PIGA PIGK PIK3C2A PIN1 PITPNA PKP1 PLA1A PLA2G4A PLA2G6 PLAAT1 PLAAT2 PLIN1 PLOD1 PLPP1 PLPP3 PLPPR1 PLRG1 PLSCR1 PLXNA1 PLXNA3 PMAIP1 PMIS2 POGLUT1 POLR1A PON1 POR PPEF1 PPID PPIG PPIL2 PPL PPM1A PPP1CA PPP1R12A PPP2R1A PPP2R2A PPP3R1 PPP4R1 PPT1 PRAME PRB1 PRDM1 PRDX1 PRELID1 PRICKLE1 PRKCA PRMT1 PROKR1 PROX1 PRRG1 PRSS1 PSD PSG1 PSMA1 PTAFR PTEN PTF1A PTGDR PTH1R PTK2 PTK6 PTP4A1 PTPA PTPN1 PTPRA PTPRZ1 PTX3 PUM1 PWWP2A PYGB PYHIN1 RAB10 RAB11FIP1 RAD21L1 RAD50 RAD9A RAMP1 RAN RASA1 RASSF1 RECQL REEP1 RELL1 REM1 RFX1 RGS1 RHBDD1 RHOT1 RICTOR RIMS1 RNASE1 RPL10 RPL17 RPL5 RPS10 RPS3 RPS6KA1 RPUSD1 RRAGA RSAD1 RSPO1 RTL1 RTP1 RTP2 RTRAF RUNX1 RUVBL1 RXFP1 RYR1 RYR2 S100A1 S1PR1 SACK1A SAGE1 SAMM50 SAMSN1 SAMTOR SAR1A SCAMP1 SCAMP2 SCAND1 SCARB1 SCGB1A1 SCN1A SCN1B SCN2A SCN2B SCNN1A SCNN1B SCRIB SCYL1 SDC1 SDHA SEC14L1 SEC23A SELE SELENOF SEMA3A SENP1 SENP3 SEPTIN1 SERPINA1 SET SETD5 SETX SF1 SF3A1 SF3A2 SF3B1 SFRP1 SFXN1 SGPP1 SGSM1 SHARPIN SHH SHISA2 SHLD1 SHROOM1 SIGLEC1 SIN3A SIRPA SIRT1 SIX1 SKI SKIC2 SKP1 SLC10A1 SLFN11 SLITRK1 SMAD1 SMARCA2 SMARCA4 SMARCA5 SMC1A SMC1B SMC2 SMC6 SMCR8 SMG1 SMN2 SNAI1 SNAP23 SNAPC2 SNRPB SNX1 SNX2 SOCS1 SOD1 SOX1 SP1 SPAG1 SPANXA1 SPANXN1 SPARC SPC24 SPDYA SPIN1 SPINK1 SPOUT1 SPTA1 SRCAP SRD5A1 SRGAP2B SRSF1 SSH1 SSTR1 SSU72 SSX1 ST3GAL1 STARD8 STEAP1 STK24 STMN1 STOM STOML2 STT3A STX10 SUCNR1 SULT1A1 SUN1 SUN3 SUSD5 SUV39H1 SYK SYN1 SYNE1 SYNGR1 SYNPR SYT1 TAAR1 TAC1 TACC1 TACR1 TAF1 TAFA1 TARBP2 TAS2R1 TBK1 TBP TBX1 TBXAS1 TCEAL1 TCF7 TCTN1 TCTN2 TDRD1 TEAD1 TEC TEKT1 TENT2 TENT5B TERF1 TF TFDP1 TGFB1 TGFBRAP1 TGM1 THAP12 THEM4 THOC1 THOP1 TIGAR TIMM17A TIMM22 TIMM29 TIMP1 TIRAP TK1 TLCD1 TLE1 TLE6 TLR1 TM9SF1 TMBIM1 TMC1 TMCC2 TMED1 TMOD1 TMPRSS11A TMTC1 TNC TNF TNFRSF4 TNNC1 TNS1 TOMM5 TOP1 TOR1A TPCN1 TPM1 TPPP TRAF1 TRAPPC1 TRARG1 TRRAP TSC1 TSEN15 TSG101 TSPAN1 TSR1 TTI1 TTLL1 TTYH1 TUBA1A UBE2Q1 UBQLN1 UBR1 UCHL1 UGCG UGGT1 UGT1A1 UNC13A UPF1 USP39 USPL1 UTP4 UTP6 VAMP1 VCX VDAC1 VEGFD VGLL1 VIPR1 VIPR2 VN1R1 VNN1 VOPP1 VPS25 VPS26C VPS28 VPS33A VPS41 VPS4A VPS51 VPS53 VPS8 VWC2 WAS WASHC1 WDR41 WDR5 WHRN WIPI1 WNK1 WNT1 WTAP WWC1 WWC2 XAGE1A XCR1 XK XPA YBX1 YEATS2 YES1 YIPF1 YIPF2 YPEL1 YWHAB ZACN ZBED1 ZDHHC1 ZER1 ZMAT1 ZMYM1 ZNF165 ZP1 ZUP1 ZYX
Column: Table1.XLSX-Table-Unnamed_3
Caption: Click here for additional data file

Genes (421): A1BG A4GALT ABCA1 ABCA10 ABCC1 ABCF1 ABHD1 ABLIM1 ACBD3 ACTN1 ADAMTSL2 ADAT1 ADCYAP1 ADGRB1 AFF1 AGO2 AICDA AIMP2 AIRE AK1 AKR1A1 ALDH16A1 ALDOA ALG3 ALK AMY1A ANGPT1 ANGPTL1 ANKAR ANKFY1 ANP32A AP1G1 APEX2 APLF APOA1 APTX AQR ARFIP1 ARHGEF15 ARRB1 ASH1L ASIC1 ASPSCR1 ASTL ATG14 ATG7 ATP13A1 ATP2A1 ATP2A2 ATPAF1 BAD BCAR1 BCAR3 BCL2 BDNF BEST1 BLOC1S1 BLOC1S2 BMP1 BRAF BRCA1 BRD7 BRF1 BRIP1 BTRC C1QA C3AR1 C4BPA CACNA2D1 CALHM1 CAMSAP1 CASP8 CCDC22 CCKAR CCM2 CCNK CD2BP2 CDC25A CDH16 CDH5 CDK19 CEACAM1 CELA1 CENPE CERS2 CES1 CHGA CHMP1B CHRAC1 CHRD CHRM1 CIAO1 CLC CLCC1 CLEC10A CLEC18A CLMP CMTM1 CNBP CNNM1 CNOT1 CNR1 CNTN1 CNTNAP2 COG1 COLGALT1 CORO1A CPAMD8 CPNE1 CRABP2 CRYBA1 CSTA CSTF1 CTC1 CTDP1 CTNNA1 CTSA CUL1 CYFIP1 CYP17A1 CYP19A1 CYP24A1 CYP26A1 CYP39A1 CYP46A1 CYP51A1 CYTH1 DACT1 DAP3 DAZ1 DBF4 DBP DDX1 DDX59 DEDD DEPDC5 DHDDS DHX15 DICER1 DIRAS1 DNAJC19 DNMT1 DNTT DOC2A DOCK1 DPH3 DPP4 DSC1 DUSP29 DYNC2H1 E2F1 EDNRA EED EFEMP1 ELOA EMC1 EMCN EML1 ENC1 ENOPH1 EPHX2 EPPIN ERCC6 ESYT1 EXOC2 F2R FAM20A FAS FBXL13 FDXR FERMT1 FERMT2 FKBP10 FLOT1 FOSB FSCN1 FSHR FUS FZD1 GABBR2 GALNT1 GART GBF1 GEMIN2 GJA1 GLRA1 GNAI1 GNAQ GNRHR GPN1 GPR107 GUCY1A2 H2AB1 HCRTR1 HDAC11 HDAC2 HDAC8 HERC1 HEXB HFM1 HGS HIF1AN HOMEZ HRH1 HSP90AA1 HTR1B HTR3A IFT140 IGFL1 IL6 INCENP INF2 INHA IRX1 ITGA10 ITIH1 JUP KANK1 KANSL1 KAT2B KCMF1 KCNMB1 KIR2DL1 KNG1 KPTN LACTB LAMTOR1 LARP1 LPAR1 LPIN1 LRATD1 LSM1 LTBP1 LYZL2 MACROH2A1 MAN1A1 MANEA MAP4K1 MAPK1 MARVELD1 MATN3 MBOAT1 MCM5 MCOLN1 MCTP1 MEF2A MIA MINDY1 MINDY4 MKS1 MMP1 MOAP1 MOB1A MRO MRPL1 MRTFA MSL1 MT-CYB MTX1 MYBBP1A MYD88 MYH10 MYO15A MYOZ1 NALCN NBAS NCAPG NDC80 NFKB1 NHP2 NOTCH1 NPBWR1 NPHS2 NRXN1 NT5C NTN1 NTSR1 OARD1 OPCML OPN1LW OR13A1 OR14A16 OR14A2 OR1A2 OR2A1 OR51A2 OR6A2 OR7A10 OR8A1 OSGEP OTULINL PADI1 PAF1 PALM PALMD PATE1 PAX1 PDE10A PDHA1 PFKFB1 PGLYRP1 PGRMC1 PHACTR1 PIGK PIN1 PLA2G6 PLIN1 PLPP3 PLPPR1 PLSCR1 PLXNA1 PMIS2 POR PPID PPIG PPL PPP4R1 PRAME PRDX1 PROKR1 PSD PSG1 PTF1A PTH1R PTP4A1 PTPA PYGB RAB10 RHBDD1 RHOT1 RIMS1 RNASE1 RPL5 RTP1 RUNX1 RXFP1 RYR2 S100A1 SACK1A SAGE1 SCAMP1 SCAMP2 SCAND1 SCGB1A1 SCN1B SCN2A SCN2B SCYL1 SEC23A SENP3 SERPINA1 SET SFXN1 SHH SHISA2 SHLD1 SIGLEC1 SKIC2 SKP1 SLFN11 SMARCA4 SMC1A SMG1 SNAP23 SNAPC2 SNX1 SOD1 SP1 SPANXN1 SPARC SRD5A1 STARD8 SUCNR1 SUN3 SUSD5 SYNE1 SYNPR TAF1 TAFA1 TBK1 TBX1 TDRD1 TEAD1 TEC TENT2 TGFBRAP1 THOP1 TLCD1 TMCC2 TMPRSS11A TNC TNNC1 TOMM5 TOR1A TPCN1 TRARG1 TSPAN1 UBQLN1 UGCG USPL1 UTP4 VDAC1 VIPR1 VPS28 VPS41 VPS4A VPS51 VPS53 WASHC1 WDR5 WHRN WNT1 XAGE1A XCR1 YEATS2 YES1 YIPF1 YWHAB ZER1 ZMAT1 ZMYM1
Column: Table5.XLSX-Table-Unnamed_3
Caption: Click here for additional data file

Genes (145): ACIN1 ADD1 AKT1 AKT2 AKT3 APAF1 APC ARHGAP10 BAD BAK1 BAX BBC3 BCAP31 BCL2 BCL2L1 BCL2L11 BID BIRC2 BMF BMX CASP3 CASP6 CASP7 CASP8 CASP9 CDH1 CFLAR CLSPN CTNNB1 CYCS DBNL DFFA DFFB DIABLO DNM1L DSG1 DSG2 DSG3 DSP DYNLL1 DYNLL2 E2F1 FADD FAS FASLG FNTA GAS2 GSN GZMB H1-0 H1-1 H1-2 H1-3 H1-4 H1-5 HMGB2 KPNA1 KPNB1 LMNA LMNB1 MAPK8 MAPT NMT1 OCLN PAK2 PKP1 PLEC PMAIP1 PPP3CC PPP3R1 PRKCD PRKCQ PSMA1 PSMA2 PSMA3 PSMA4 PSMA5 PSMA6 PSMA7 PSMA8 PSMB1 PSMB10 PSMB11 PSMB2 PSMB3 PSMB4 PSMB5 PSMB6 PSMB7 PSMB8 PSMB9 PSMC1 PSMC2 PSMC3 PSMC4 PSMC5 PSMC6 PSMD1 PSMD10 PSMD11 PSMD12 PSMD13 PSMD14 PSMD2 PSMD3 PSMD4 PSMD5 PSMD6 PSMD7 PSMD8 PSMD9 PSME1 PSME2 PSME3 PSME4 PSMF1 PTK2 RIPK1 ROCK1 RPS27A SATB1 SFN SPTAN1 STK24 STK26 TFDP1 TJP1 TJP2 TNFRSF10A TNFRSF10B TNFSF10 TP53 TRADD TRAF2 UBA52 UBB UBC VIM XIAP YWHAB YWHAE YWHAG YWHAH YWHAQ YWHAZ
Column: Table3.XLSX-List4-Unnamed_3
Caption: Click here for additional data file

Paper: PMC9875286
